Paper: PMC7877166
Gene lists read by software from the paper's tables and supplementary files (Rummagene). Names were converted to human gene symbols, whatever the organism studied; row order is not kept.

Column: cbm-18-034.nxml--Gene
Caption: **Table 2**  The functional microRNA aberrations in cutaneous T-cell lymphomasSATB1PTENEVLSAMHD1MAD4CCR6BRD4BMI1TOXJAG1
Genes (24): NEUROG1 THBS4 BCL7A TWIST1 FAS CMTM2 RARB MLH1 MGMT CHFR SOCS1 PYCARD PPARG PLS3 IGF2 CDKN2A PTPRG CDKN1B PTPN6 DPP4 GATA6 TP73 SAMHD1 CDKN2B

Column: cbm-18-034.nxml--Confirmed_target
Caption: **Table 2**  The functional microRNA aberrations in cutaneous T-cell lymphomasSATB1PTENEVLSAMHD1MAD4CCR6BRD4BMI1TOXJAG1
Genes (10): SATB1 JAG1 CCR6 BRD4 PTEN BMI1 MXD4 SAMHD1 TOX EVL
